Paper: PMC3553496
Gene lists read by software from the paper's tables and supplementary files (Rummagene). Names were converted to human gene symbols, whatever the organism studied; row order is not kept.

Column: v1.xml-Table_1-Gene_name
Genes (54): ABL1, ANKS1A, ASAP2, BAG6, CABLES1, CAP1, CAPN2, CDC42BPA, CHD3, CTSB, DAZAP1, DBN1, DIAPH1, DNAH6, DVL3, EIF2AK3, EPS8, FHOD3, GCLC, GPHN, HADHB, HDLBP, ISYNA1, LIMCH1, LMO7, LRRFIP2, MICAL1, MSANTD4, MUS81, MYH14, PALLD, PFAS, PKN3, PPM1B, PRR4, PTK2, RAB11FIP5, RDX, RETREG3, RTCB, SF1, SF3B2, SHROOM3, SLIRP, SMYD3, SNRPC, STATH, TF, TJP2, TLN1, UBAP2L, WASF2, WNK1, YLPM1
